Paper: PMC12258250
Gene lists read by software from the paper's tables and supplementary files (Rummagene). Names were converted to human gene symbols, whatever the organism studied; row order is not kept.

Column: KTRN_16_2521764.nxml-Table_3-TF
Genes (14): E2F1, FOS, FOXA1, FOXA2, GATA3, HNF1A, HNF4A, JUN, REST, SP1, SPI1, SRF, TBP, TFAP2A
